Paper: PMC6255913
Gene lists read by software from the paper's tables and supplementary files (Rummagene). Names were converted to human gene symbols, whatever the organism studied; row order is not kept.

Column: 41598_2018_35789_MOESM5_ESM.xlsx-IGAP_MAGMA_BF_05_blood-Unnamed_1
Caption: dataset by MAGMA, including all of the 39 GWAS risk genes in AD except INPP**5**  Supplementary Table 5
Genes (67): ABCA7, AGBL2, APOC1, APOC2, APOC4, APOE, ARHGAP45, BCAM, BCL3, BIN1, BLOC1S3, BTNL2, C1QTNF4, CBLC, CD2AP, CD33, CEACAM16, CEACAM19, CHRNA2, CLASRP, CLPTM1, CLU, CNN2, CR1, CR1L, DEXI, DMPK, DMWD, EPHA1, EXOC3L2, FAM180B, FBXO46, FNBP4, GEMIN7, HBEGF, HLA-DQA1, HLA-DRA, HLA-DRB1, IGSF23, KBTBD4, MEIOSIN, MS4A2, MS4A3, MS4A4A, MS4A4E, MS4A6A, MS4A6E, MTCH2, MTSS2, NDUFS3, NECTIN2, NKPD1, PICALM, PPP1R37, PTK2B, PTPMT1, PVR, RELB, SIX5, SORL1, SPI1, TAS2R60, TOMM40, TRAPPC6A, VAC14, ZNF296, ZYX

Column: 41598_2018_Article_35789.nxml--Symbol
Caption: identified in the IGAP stage 1 GWAS dataset by MAGMA, including all of the **3**  Results of gene-based GWAS analysisTOMM40*APOC1APOE*PVRL2BCAMRELBBCL3CEACAM16APOC4CLPTM1EXOC3L2APOC2CLU*TRAPPC6AEPHA1*NKPD1MS4A4EPICALM*CLASRPBLOC1S3PPP1R37MS4A6A*PVRMS4A2MS4A4A*ABCA7*CR1*CBLCBIN1*IGSF23TAS2R60GEMIN7HBEGFZYXHMHA1CEACAM19CR1LZNF296FBXO46SORL1*SPI1HLA-DRAHLA-DRB1*CNN2MS4A6ECHRNA2MTSS1LFAM180BPTPMT1NDUFS3*BHMG1KBTBD4CD33*DMWDPTK2B*MTCH2*VAC14DMPKCD2AP*HLA-DQA1MS4A3SIX5C1QTNF4FNBP4BTNL2DEXIAGBL2
Genes (35): ATP5ME, BCAT2, CCPG1, CNOT4, COX17, CPEB4, CREBRF, CRELD1, ERAL1, HELZ, JADE2, LPP, MKLN1, MRPL51, NBEAL2, NDUFA1, NDUFS5, NEMF, NXF1, POLR3C, PRMT1, RGS19, RPL36AL, RPS25, SDF4, SF3B3, SHOC2, SNTB2, TCEAL9, TCIRG1, TP53INP1, TYK2, UQCRH, WDFY3, ZSWIM8

Column: 41598_2018_Article_35789.nxml--Name
Genes (50): AGBL2, APOC1, APOC2, APOC4, ARHGAP45, BCAM, BCL3, BLOC1S3, BTNL2, C1QTNF4, CBLC, CEACAM16, CEACAM19, CHRNA2, CLASRP, CLPTM1, CNN2, CR1L, DEXI, DMPK, DMWD, EXOC3L2, FAM180B, FBXO46, FNBP4, GEMIN7, HBEGF, HLA-DQA1, HLA-DRA, IGSF23, KBTBD4, MEIOSIN, MS4A2, MS4A3, MS4A4E, MS4A6E, MTSS2, NECTIN2, NKPD1, PPP1R37, PTPMT1, PVR, RELB, SIX5, SPI1, TAS2R60, TRAPPC6A, VAC14, ZNF296, ZYX

Column: 41598_2018_35789_MOESM4_ESM.xlsx-Brain_DEGs_in_2_regions-Symbol
Caption: In total, we identified 5552 AD-DEGs (unique genes) in 19 brain sub-regions (Supplementary Table **4**)  Supplementary Table 4
Genes (1553): ABCC4, ABCC5, ABCF1, ABCG1, ABHD10, ABHD17A, ABHD17C, ABHD2, ABHD6, ABI1, ABLIM1, ABRACL, ACAP2, ACKR3, ACTR3, ACVR1, ACVR1C, ADAM11, ADAP1, ADD1, ADGRA3, ADGRL3, ADK, ADORA3, ADRM1, AFG2B, AGAP1, AGPAT1, AGPAT3, AGRN, AIG1, AKAP13, AKAP9, AKR1B1, ALDH18A1, ALDH8A1, ALKBH4, ALOX5AP, ALPK1, ANG, ANK2, ANK3, ANKHD1, ANKRD10, ANKRD11, ANKRD12, ANKRD17, ANKRD45, ANO10, ANP32E, ANTXR1, ANTXR2, ANXA2R, AOAH, AOX1, AP1S2, AP3D1, AP5B1, APC2, APEX2, APH1A, APLF, APOL6, APRT, AQP4, AQR, AR, ARAP3, ARB2A, ARF6, ARFGAP1, ARFRP1, ARG2, ARGLU1, ARHGAP23, ARHGAP42, ARHGAP5, ARHGEF12, ARHGEF2, ARHGEF6, ARHGEF7, ARID1B, ARIH1, ARK2N, ARL5A, ARL6IP6, ARL8A, ARMCX1, ARMH3, ARPC2, ASAH1, ASAP1, ASAP2, ASPA, ASPH, ASPHD1, ASPHD2, ASXL2, ATF1, ATF6, ATF7IP, ATG13, ATG4B, ATP6V0E1, ATP7A, ATXN1, ATXN3, ATXN7L3, AUTS2, AVIL, AXL, B3GALNT2, B3GNT2, B3GNT5, BAG1, BAIAP2, BANK1, BARD1, BBIP1, BBOF1, BBS12, BBS4, BCL2L13, BCL7A, BCLAF1, BCR, BDP1, BFAR, BHMT2, BID, BIN3, BIRC6, BLOC1S3, BLVRA, BMAL2, BMP2K, BMPR1A, BMPR2, BNC2, BNIP2, BNIP3, BNIP3L, BRAF, BRAP, BRD1, BRSK2, BTG1, C10orf90, C12orf75, C2orf42, C3AR1, C3orf38, C5orf24, C6orf89, C8orf33, CA12, CAB39L, CACUL1, CADM4, CALCOCO1, CALCRL, CALM1, CALR, CALU, CAMK2N1, CAND1, CANT1, CAP1, CAPS, CAPZA2, CARS1, CASK, CBFA2T2, CBL, CBLB, CBX3, CBX5, CC2D2A, CCDC125, CCDC136, CCDC14, CCDC160, CCDC28A, CCDC34, CCDC6, CCDC86, CCDC91, CCNL1, CCNL2, CCNT1, CCT5, CD109, CD34, CD36, CD37, CD47, CD58, CD59, CD82, CD84, CD86, CD99, CDC26, CDC42BPA, CDC42EP3, CDC73, CDH11, CDK13, CDK6, CDYL2, CEBPG, CENATAC, CEP112, CEP164, CEP290, CEP295, CEP57, CEP63, CEP95, CERCAM, CERK, CERS6, CERT1, CFAP157, CFAP47, CFAP73, CFAP97, CGAS, CHAC2, CHAF1A, CHAMP1, CHCHD4, CHD9, CHKA, CHML, CHMP4A, CHODL, CIBAR1, CIRBP, CIZ1, CKAP2, CLASP2, CLCN5, CLINT1, CLOCK, CLSTN3, CLTA, CLTRN, CMBL, CMC4, CMTM4, CMTM6, CNIH3, CNIH4, CNOT6, CNOT6L, CNPY3, CNTN6, CNTNAP3, COA8, COBLL1, COCH, COG7, COL11A2, COL16A1, COL21A1, COMMD10, COMMD9, COPS6, CORO1B, COX11, COX15, COX4I1, CP, CPE, CPEB4, CPED1, CPLX2, CPLX3, CPVL, CREB1, CREB3, CREB5, CREBL2, CREBRF, CREBZF, CRTAP, CRY1, CRYGS, CSDE1, CSF1R, CTBS, CTNNBL1, CTSB, CTSD, CUL4A, CWC27, CWF19L1, CWF19L2, CXCL2, CXCR4, CYB561, CYB5D1, CYLD, CYP2R1, CYP3A4, CYTL1, CYYR1, DAAM1, DAB2, DACT1, DAP3, DAPK2, DAZAP2, DBNL, DBT, DCAF16, DCAF5, DCAKD, DCBLD1, DCSTAMP, DCUN1D1, DCUN1D5, DDAH2, DDB2, DDR2, DDX17, DDX3X, DDX50, DDX59, DENND1B, DENND4C, DERL1, DESI2, DFFB, DIO2, DIP2A, DIPK1C, DLC1, DLGAP4, DMAC1, DMC1, DNA2, DNAAF9, DNAJA2, DNAJA4, DNAJB8, DNAJC21, DNAJC3, DNASE1L3, DNPEP, DNTTIP2, DOCK11, DOCK9, DPH5, DPM2, DPM3, DPP7, DPY19L2, DRC11, DRC8, DSCAM, DSPP, DST, DTNA, DTNBP1, DTWD1, DUSP14, DUSP3, DYM, DYNC1I2, DYNC2LI1, DYSF, E2F5, EBAG9, EBF1, ECHDC3, EDF1, EDNRB, EEA1, EEF1A1, EFCAB14, EFHD2, EGFR, EHD1, EIF2A, EIF2AK4, EIF3E, EIF4B, EIF4E, EIF4E3, EIF4EBP2, ELAC1, ELAVL3, ELOA, ELP3, ELP6, EME2, EMP3, EMSY, ENAH, ENTPD1, ENTR1, EP400, EPB41, EPHB1, EPHB2, EPM2AIP1, ERBB4, ERCC1, ERCC6, ERGIC1, ERGIC3, ERICH5, ERLIN2, ESD, ETF1, EVI2B, EVI5, EVI5L, EWSR1, EXOC7, EXOSC4, EXPH5, EXT2, EXTL1, F5, F8, FAABTP, FAM120A, FAM133A, FAM161B, FAM169A, FAM184A, FAM204A, FAM228A, FAS, FBL, FBXL5, FBXO28, FBXO3, FBXO30, FBXO45, FBXO8, FBXW12, FCF1, FCGRT, FDFT1, FEM1C, FEZ1, FGD4, FGFR1, FHAD1, FILIP1, FKBP7, FMN2, FMNL2, FMNL3, FNBP1, FNBP1L, FNBP4, FNDC9, FOXK1, FOXN3, FOXP2, FRAT1, FRAT2, FRMD3, FRMD4A, FRMD6, FRS2, FRYL, FSCN1, FSD1L, FTSJ3, FUBP3, FUCA1, FXYD5, FZD1, FZD4, FZD7, FZR1, G2E3, G6PC3, GABRG1, GALNT1, GALNT13, GALNT15, GANAB, GATA2, GATAD2B, GBF1, GCDH, GCLM, GEM, GFAP, GFPT2, GFRA1, GGH, GGPS1, GGT7, GIMAP1, GIMAP2, GIMAP7, GLIPR1, GLIS3, GNA11, GNG12, GNG4, GNPTG, GNRH1, GOLGA2, GOLGA4, GOLGA8A, GOLGB1, GOLM2, GOLPH3L, GORASP1, GPC4, GPN1, GPR155, GPR183, GPR34, GPR88, GPX3, GRAMD2B, GREB1, GRIK2, GRIN2B, GRK4, GRK5, GRN, GRSF1, GRWD1, GSDME, GSN, GSPT1, GSPT2, GSTM1, GSTM2, GSTM3, GSTM4, GSTP1, GTF2A2, GTF2F1, GTF2H3, GTF2H5, GTF3C6, GTPBP2, GTSE1, GUCA1B, GUCY1A1, GUK1, GULP1, GYG1, GYG2, GYS1, H1-10, H2AZ2, H2BC12, HACD3, HACD4, HACL2, HAUS1, HAUS2, HAX1, HBS1L, HDGFL3, HDLBP, HEBP2, HEMK1, HERC1, HERPUD2, HEXB, HHEX, HHIP, HIGD2A, HIPK1, HIPK3, HIRA, HLA-DRA, HMGB1, HMGN4, HMGN5, HNRNPA1, HNRNPA2B1, HNRNPD, HNRNPDL, HNRNPU, HOMEZ, HPGDS, HPS1, HRAS, HS2ST1, HS6ST3, HSD17B7, HSPB8, HVCN1, IAH1, ICA1L, ID4, IFI27L1, IFT80, IGF1R, IGSF1, IK, IKBIP, IKZF1, IL13RA1, ILKAP, IMPACT, INF2, ING3, INO80E, INPP5F, INTS10, INTS4, INTS6, INTS6L, INTS9, IPO9, IQCK, IQGAP2, IRF6, IRS2, ISG20L2, ISYNA1, ITCH, ITGB5, ITPR2, ITSN1, IZUMO4, JADE1, JAGN1, JAKMIP2, JAM2, JARID2, JTB, KANK1, KAT6A, KAT6B, KATNBL1, KCNA5, KCNE3, KCNH2, KCNH8, KCNK10, KCTD17, KCTD20, KCTD9, KDELR1, KDM2A, KDM5A, KHDRBS2, KHSRP, KIAA0319L, KIF1A, KIF9, KITLG, KL, KLF11, KLF12, KLF13, KLF5, KLF9, KLHL13, KLHL24, KLHL28, KLHL5, KLHL6, KLHL8, KMT5A, KNOP1, KPNA3, KPNA4, KPNB1, KRABD2, KRT10, KRT31, KSR1, L3MBTL1, LAMC1, LAPTM5, LARP4, LARS2, LCA5, LCORL, LDHB, LEPROT, LGR4, LGR6, LHFPL6, LHPP, LIFR, LILRA2, LIPA, LLGL2, LMTK1, LNX2, LPGAT1, LPL, LRBA, LRP1, LRRC27, LRRC40, LRRC59, LRRFIP2, LRRIQ1, LSM14A, LSM14B, LSM5, LST1, LUC7L3, LY6E, LY75, LY86, LYPLA1, LZTS1, MACF1, MACROD1, MAL, MALSU1, MAML2, MAML3, MAN1A1, MAOA, MAOB, MAP3K2, MAP3K20, MAP3K5, MAP6, MAPK10, MAPK12, MAPK8IP2, MAPK8IP3, MAPKAP1, MAPT, MARCKS, MAT2A, MATN3, MAU2, MAX, MBIP, MBTD1, MC1R, MCC, MCM3AP, MCM6, MDFIC, MED1, MED12, MED13, MED19, MED25, MED7, MEGF8, MEN1, MEPCE, METAP2, METTL1, METTL21A, METTL9, MFAP1, MFHAS1, MFN2, MFSD12, MGAT2, MGAT3, MGAT4C, MIB1, MICALL2, MICB, MID1, MID2, MIDEAS, MIEF1, MIMS2, MINDY1, MKLN1, MLF1, MLLT10, MMGT1, MMP16, MMUT, MOB1B, MOBP, MOCS2, MON1B, MON2, MPZL1, MRPL11, MRPL19, MRPL33, MRPL37, MRPL43, MRPL52, MRPL9, MRPS18B, MRPS2, MRPS6, MRTO4, MS4A7, MSANTD3, MSI2, MSL3, MSRB3, MT1F, MTDH, MTM1, MTR, MTSS1, MTURN, MVK, MYEF2, MYH7B, MYL4, MYO10, MYO19, MYO1F, MYO5C, MYO9A, MZT2B, N4BP1, NAA30, NAA50, NABP2, NADK2, NAP1L1, NAPEPLD, NAT1, NAV1, NAV2, NAXE, NBPF1, NCAM1, NCBP3, NCOR1, NDST1, NDUFAF2, NDUFB8, NDUFC1, NEBL, NECTIN1, NEK1, NEK3, NFASC, NFATC3, NFIC, NFX1, NKAIN2, NKAIN4, NKAPD1, NKTR, NKX3-1, NLN, NMD3, NOG, NOL12, NPAS2, NPEPPS, NPIPA1, NQO2, NR1D2, NRBP2, NRF1, NRIP1, NSMAF, NT5C, NT5C3A, NTRK2, NTRK3, NUBP2, NUCB1, NUCKS1, NUMB, NUMBL, NUP58, NUP62, NXPH3, NXPH4, NXT1, OCIAD1, OFD1, OGFRL1, OGG1, OLFML3, OLIG2, ONECUT2, ORC6, ORMDL1, OS9, OSBP, OSBPL11, OSBPL1A, OSBPL8, OSGIN2, OSTM1, P4HB, PABIR1, PABPC1, PABPC3, PABPC4, PAFAH1B3, PAH, PAM, PAN2, PAPOLA, PAQR3, PARD3B, PARD6B, PARK7, PARVA, PARVB, PAWR, PBX1, PBX3, PCBP2, PCDH18, PCDH9, PCDHB4, PCLAF, PCYOX1, PDAP1, PDCD5, PDE3A, PDE3B, PDE7B, PDE8A, PDK3, PDLIM5, PDYN, PEBP4, PELI2, PEPD, PES1, PEX12, PEX19, PEX5L, PFDN6, PGF, PGLS, PGM1, PGM2, PGRMC2, PHACTR1, PHACTR2, PHC3, PHEX, PHF1, PHF23, PHF3, PHLDB1, PHLDB3, PHOSPHO2, PHTF1, PHTF2, PHYH, PI4K2A, PIAS1, PICK1, PIGX, PIK3CA, PIK3R1, PIK3R2, PIK3R5, PIP5K1A, PITPNC1, PJVK, PKDCC, PKIB, PLA2G12A, PLAG1, PLCG2, PLCXD3, PLEKHA3, PLEKHA5, PLEKHF2, PLEKHG3, PLEKHJ1, PLEKHO1, PLIN5, PLPBP, PLPP1, PLPP5, PLXNA2, PM20D2, PMAIP1, PMEPA1, PNISR, PNPLA4, PNRC1, POGLUT3, POGZ, POLR1D, POLR1H, POLR2L, PPAT, PPIG, PPIL1, PPM1A, PPM1K, PPP1CB, PPP1R11, PPP1R16B, PPP1R3C, PPP2R2C, PPP2R5E, PPP4C, PPP4R3B, PPP6C, PPP6R2, PPTC7, PRAF2, PRCP, PRDM1, PRDM11, PRDX4, PRDX6, PRKCH, PRKG1, PRKG2, PRMT5, PRPF4, PRPF40A, PRR11, PRR16, PRRG4, PSMA2, PSMA7, PSMB10, PSME3, PSME4, PTCD3, PTEN, PTGS1, PTK2, PTN, PTPN14, PTPN6, PTPRG, PTPRK, PTRHD1, PURA, PURB, PWWP2B, PXYLP1, PYCARD, QPRT, R3HCC1, RAB11FIP1, RAB11FIP2, RAB27A, RAB28, RAB29, RAB30, RAB31, RABGAP1, RABGAP1L, RABL3, RAD1, RAD23A, RALA, RALB, RALGAPA1, RAMAC, RAMP1, RANGRF, RAP2C, RAPGEF2, RAPH1, RASA3, RASEF, RASGRP2, RASSF3, RAVER2, RBBP4, RBBP6, RBBP8, RBCK1, RBM14, RBM23, RBM25, RBM26, RBM27, RBM33, RBM47, RBM5, RBMS1, RBMS3, RBPMS, RCHY1, RCN1, RELA, REPS1, REV1, RFK, RFLNB, RFX3, RFX5, RFX7, RGS10, RGS11, RHBDD1, RHEBL1, RHOQ, RIC8B, RICTOR, RILPL2, RIT1, RMND5B, RNASE4, RNASE6, RNASET2, RNF130, RNF135, RNF168, RNF180, RNF19A, RNF20, RNF40, RNF41, RNF7, RNPC3, RORA, RPA2, RPAIN, RPAP1, RPAP2, RPF1, RPGR, RPL39L, RPN2, RPP14, RPP25, RPP25L, RPP30, RPP38, RPRD2, RPS10, RPS27A, RPS6KA3, RPS6KA5, RPS6KB1, RRAGC, RRAS2, RRBP1, RRP15, RRP1B, RSBN1, RSF1, RSRP1, RUSC2, RWDD2B, RXFP1, RXRG, RXYLT1, RYBP, S100A14, SAFB2, SALL2, SAMSN1, SAMTOR, SART1, SART3, SAXO6, SCAF11, SCD, SCML2, SCP2, SCRN1, SDC2, SDC4, SDE2, SDHAF2, SDHAF3, SEC22B, SEC62, SECISBP2L, SEMA4C, SEMA6D, SENP3, SERBP1, SERP1, SERTAD4, SESN3, SETD3, SF3A1, SF3A2, SF3A3, SFT2D3, SGPP2, SH2D6, SH3BGRL, SH3PXD2A, SH3RF1, SHMT2, SHROOM1, SIMC1, SIRAL1, SIRT1, SIRT5, SKI, SLC12A9, SLC14A1, SLC17A5, SLC18B1, SLC22A3, SLC23A2, SLC25A1, SLC25A19, SLC25A24, SLC25A30, SLC26A2, SLC35E1, SLC35F5, SLC36A1, SLC36A4, SLC38A1, SLC39A8, SLC43A2, SLC4A4, SLC5A3, SLC6A8, SLC7A8, SLCO2B1, SLCO3A1, SMAD1, SMAD2, SMAD5, SMARCA1, SMARCC1, SMARCE1, SMIM10, SMN1, SMOX, SNIP1, SNRPD3, SNRPE, SNRPN, SNTB1, SNX22, SNX27, SNX7, SOAT1, SOCS4, SORBS3, SORD, SOX1, SOX11, SOX6, SP3, SPACA9, SPAG1, SPAG9, SPARC, SPATA6L, SPDYE2, SPG21, SPMIP4, SPN, SPOCK1, SPOCK2, SPOUT1, SPSB3, SPTAN1, SPTSSA, SRCIN1, SREBF2, SREK1IP1, SRGAP1, SRGAP2C, SRPRB, SRR, SRRM2, SRSF11, SRSF5, SSPN, SSR2, SSRP1, SSTR2, ST13, ST3GAL4, ST6GAL1, ST8SIA4, STAG2, STAT2, STAT5B, STIM2, STING1, STK17A, STK26, STK33, STK38L, SUN1, SUPT20H, SUPT3H, SUZ12, SV2C, SVBP, SWAP70, SYF2, SYMPK, SYNJ2, TACO1, TAF1D, TAF7, TAMM41, TANK, TAOK1, TARBP1, TBC1D4, TBL1X, TBXAS1, TCF7L2, TCP11L2, TDRD6, TDRP, TEAD1, TECPR2, TENT5A, TERF1, TF, TFAP2E, TGFB1, THOC5, THRAP3, THSD7A, THTPA, THUMPD1, THUMPD3, TIA1, TIMM9, TINCR, TLK1, TLN2, TLR4, TLR7, TM7SF3, TMC6, TMCC1, TMCO1, TMED1, TMEM109, TMEM115, TMEM120A, TMEM132E, TMEM140, TMEM144, TMEM151A, TMEM17, TMEM178B, TMEM200B, TMEM203, TMEM212, TMEM218, TMEM242, TMEM243, TMEM255A, TMEM259, TMEM260, TMEM263, TMEM33, TMEM45A, TMEM47, TMEM50B, TMEM60, TMEM63A, TMEM87B, TMOD3, TMPRSS3, TMTC1, TMX1, TMX4, TNRC6A, TNRC6C, TOM1L2, TOMM70, TOPORS, TOR1AIP1, TP53INP2, TP73, TPI1, TPPP, TPR, TPST2, TRAF4, TRAPPC2L, TRAPPC3, TRIM13, TRIM2, TRIM25, TRIM38, TRIQK, TRIR, TRPC4AP, TRPM3, TRPS1, TSEN2, TSHZ2, TSLIG3A, TSPAN12, TSPAN17, TSPAN6, TSR1, TTC12, TTC14, TTLL1, TTLL5, TTLL7, TTYH2, TTYH3, TUBB, TUBGCP2, TWF2, TWSG1, TYMP, TYROBP, U2AF1, UACA, UBAC1, UBAP2L, UBE2D2, UBE2F, UBE2J1, UBE2K, UBE2L3, UBE2R2, UBE3A, UBN2, UBTD2, UBXN1, UBXN2A, UFC1, UGDH, UGGT2, UGP2, UNC119B, UNC45A, UNC5B, UPF3B, UQCC5, UQCRC2, URM1, USP12, USP14, USP25, USP34, USP39, USP49, USP53, USP6, USP8, UST, UTP18, UTRN, VAPB, VAV3, VEGFA, VEZT, VPS13B, VPS13C, VPS26A, VPS29, VPS51, VTI1B, VXN, WBP1L, WDPCP, WDR26, WDR35, WDR45, WDR48, WEE1, WFS1, WLS, WNT10B, WNT7B, WSB1, WTAP, WWC1, WWTR1, XRCC2, XRCC4, YBX1, YEATS2, YJU2, YLPM1, YTHDC2, YTHDF3, YY1, ZBED1, ZBTB21, ZBTB33, ZBTB38, ZBTB8A, ZBTB8B, ZC3H14, ZC3H18, ZC3H7B, ZCCHC10, ZDHHC11, ZDHHC3, ZDHHC4, ZDHHC5, ZEB2, ZFHX3, ZFP36L1, ZFP90, ZFX, ZFYVE16, ZIC1, ZIC2, ZMAT3, ZMPSTE24, ZNF148, ZNF160, ZNF207, ZNF224, ZNF226, ZNF282, ZNF337, ZNF37A, ZNF420, ZNF43, ZNF443, ZNF445, ZNF451, ZNF493, ZNF502, ZNF503, ZNF521, ZNF555, ZNF558, ZNF568, ZNF581, ZNF599, ZNF638, ZNF639, ZNF669, ZNF677, ZNF681, ZNF689, ZNF721, ZNF738, ZNF746, ZNF75A, ZNF765, ZNF778, ZNF783, ZNF81, ZNF827, ZRANB2, ZSCAN30
